Paper: PMC9036134 (part 9 of 32)
Gene lists read by software from the paper's tables and supplementary files (Rummagene). Names were converted to human gene symbols, whatever the organism studied; row order is not kept.

Column: mmc6.xlsx-TableS5-Unnamed_17
Caption: with increased granularity. We performed MEGENA on the transcriptomic data corresponding to each sex (**Tables S5**)  Table S5. Female ferrets: MEGENA network module composition, related to Figure 4
Genes (59): AATF, ABCB9, ARHGAP33, ARVCF, BCL2, BCL9L, CCDC191, CNTF, DDX56, DENND6B, DLG4, ERCC6, FAM114A2, FCHO1, FDXR, GALC, H3-3B, INPP5F, IP6K3, JADE2, KDM2B, KLC2, LLGL2, LMF2, LY6H, MALT1, MAPK8IP3, MED15, MKS1, MLLT6, MTFP1, MUTYH, NALF2, NEMP2, NLRC3, NOXO1, NRXN2, PANK4, PPP1R16B, PRDM15, PRSS27, SERPINE1, SLC25A19, SLC75A1, SLC7A6, SNCB, SPG21, SSR1, TAF1A, TM7SF2, TMEM109, TRIM13, UBTD2, UQCC2, USP27X, ZNF335, ZNF692, ZNF777, ZSCAN20

Column: mmc6.xlsx-TableS5-Unnamed_18
Caption: with increased granularity. We performed MEGENA on the transcriptomic data corresponding to each sex (**Tables S5**)  Table S5. Female ferrets: MEGENA network module composition, related to Figure 4
Genes (136): ACOT9, ADK, AKNA, ALG6, ARHGAP30, ATG101, ATG4C, BRPF1, CA13, CARD14, CARF, CASC3, CDV3, CEP44, CEP70, CFAP97, CIBAR1, CLIC5, COMMD3, COPG1, COPS3, CRKL, CRTC3, CXXC1, DCUN1D3, DENND3, DHX16, DHX38, DHX8, DONSON, DZIP1, EFCAB7, EMC2, ETFDH, FADD, FERRY3, FMNL1, FRA10AC1, GEM, GINS3, GMPS, GNPDA2, GRPEL2, HCLS1, HDHD2, HPF1, IFT81, INTS13, IP6K1, ITGB7, LMLN, LRPPRC, LRRC57, LYAR, METTL14, METTL25, METTL5, METTL6, MFN1, MPHOSPH6, MRE11, MRPS10, MRPS22, MTRF1L, MUL1, NAA35, NFE2L1, NIPSNAP2, NRBF2, NSRP1, PAF1, PARG, PCGF6, PCNA, PDCD5, PIK3CD, PKP4, PLAA, POLB, POLDIP3, PSD4, PTPN6, PYROXD1, RAB11FIP4, RAB43, RAC2, RASSF5, RFC3, RFFL, RMI1, RNF220, RNFT1, RPGRIP1L, RUNDC1, SAMD10, SC5D, SCFD1, SGO1, SH2D1A, SKA2, SLC11A2, SLC17A5, SLC25A14, SLC25A40, SMG5, SNRK, SNX14, SNX20, SNX4, SPC25, SPRYD3, SRF, SRP54, STRAP, SUPT5H, SUSD6, SYNE3, TAF1B, TAF1D, TEDC2, TEKT2, TIMM9, TMUB2, TSPAN17, TXNDC16, UBE2Q1, UFSP2, UPRT, USP19, USP22, UTP4, ZFYVE27, ZNF19, ZNF407, ZNF565, ZNF641

Column: mmc6.xlsx-TableS5-Unnamed_19
Caption: with increased granularity. We performed MEGENA on the transcriptomic data corresponding to each sex (**Tables S5**)  Table S5. Female ferrets: MEGENA network module composition, related to Figure 4
Genes (88): ABCC4, ABHD14A, ACAD11, ACOX1, ADAM15, ALDH6A1, ARHGAP39, B9D2, BANP, C16orf54, CACNA1A, CAPN3, CBX4, CCDC97, CDC42EP4, CFAP418, CHGB, CLASP2, CLTA, CREBZF, DCDC2B, DDO, DEDD2, DENND4B, DISP1, DUSP16, EIF2AK4, ELANE, FBRS, FBXO7, FRMD8, FZD7, GSE1, HLX, HOMER3, HSD17B1, IARS2, IER2, IER5, INO80E, ITPRIP, ITPRIPL2, JUNB, KIF26A, LETMD1, LRATD2, MAPKAP1, MARCKSL1, MCUR1, MFSD12, MID1IP1, MIDN, MNT, MOB3A, MOCS3, MPST, MROH1, NRBP1, OGFOD1, PARVG, PNRC1, PPP2R2D, PRRC1, PRSS57, RGS19, RNPEP, SDAD1, SERPINF1, SLC16A5, SLC35B2, SLC39A1, SLC60A1, SMARCAL1, STK11IP, SUPT7L, TLNRD1, TMED3, TMPRSS9, TNFSF14, TRIM56, USB1, VEGFB, ZCCHC17, ZDHHC9, ZFP69, ZMYM6, ZNF213, ZNF628

Column: mmc6.xlsx-TableS5-Unnamed_20
Caption: with increased granularity. We performed MEGENA on the transcriptomic data corresponding to each sex (**Tables S5**)  Table S5. Female ferrets: MEGENA network module composition, related to Figure 4
Genes (120): ACAD8, ADGRE2, ADH4, AGRN, AHCYL2, AIDA, AMOTL2, ARID2, AZI2, B3GALNT2, BCAT1, BRIP1, CASP8AP2, CCNE1, CHST15, CLPS, CPD, CSNK1E, DBN1, DCTN2, DDX59, DET1, DMD, DOCK10, DOP1B, DYNC2I2, ELF1, ELP3, EPHX3, ERRFI1, EZR, FAM234B, FES, FLACC1, FOXJ2, FUBP1, GAS6, GCNA, GPLD1, GRK5, GTF2A1, HDAC6, HP1BP3, HSF2BP, IFI30, IKZF2, IMPDH1, IPCEF1, IRF3, ITPKB, JAK1, JPT1, KHDRBS3, KIAA0319, KLHL6, LDAH, MAX, MDC1, MDM2, MIIP, MINDY1, MVB12B, NEK8, NFATC1, NFX1, NKTR, NMUR1, ORC6, OTUD4, P2RX7, PLA1A, PPEF2, RANBP2, RBM26, REPS1, REV3L, RGL2, RGS22, RIF1, RRM2B, RSBN1L, RUNX3, SBNO1, SEC31A, SETDB1, SIDT1, SLC17A9, SLC25A28, SLC29A1, SLC2A12, SLC30A4, SLC37A3, SMCHD1, SNUPN, SOX4, STAP1, TAF8, TATDN3, TDP2, TDRD1, TLE4, TLK2, TMEM131L, TMEM185A, TNPO1, TPST2, TRIM4, TRMO, UBA6, UBASH3B, UBE3A, UNC45B, UVRAG, WDR19, YTHDF2, ZEB1, ZFP90, ZNF292, ZNF382, ZNF75D

Column: mmc6.xlsx-TableS5-Unnamed_21
Caption: with increased granularity. We performed MEGENA on the transcriptomic data corresponding to each sex (**Tables S5**)  Table S5. Female ferrets: MEGENA network module composition, related to Figure 4
Genes (26): ADGRG5, ADGRL3, ATP6V0A2, CCDC86, CCR3, CDH17, CDK5R1, CRTAM, CYP2B6, DHRS7, EPN2, F12, FAAH, FCRL3, HRH4, IGFBP6, IL5RA, OXER1, PAFAH2, PLEKHA6, PRR5L, RBP1, RHEX, SERPINB2, TRIM69, ZNF879

Column: mmc6.xlsx-TableS5-Unnamed_22
Caption: with increased granularity. We performed MEGENA on the transcriptomic data corresponding to each sex (**Tables S5**)  Table S5. Female ferrets: MEGENA network module composition, related to Figure 4
Genes (40): AHR, ARHGDIB, ATP11B, BAZ2B, CDC14A, CERS6, CXCL14, CXCL8, EPO, FAM131B, FAR1, FBXO33, FGL2, IMPG2, IVNS1ABP, MCMBP, MECR, MGAM, MPZL1, NCOA2, NUDT4, PDCL, PHF20L1, PMCH, PRNP, PTGS2, RGS2, RPS6KA3, SENP1, SOS2, TBX6, TCTN2, THAP8, TOB1, UBR2, UQCC1, USP3, USP6NL, WDR77, WWP1

Column: mmc6.xlsx-TableS5-Unnamed_23
Caption: with increased granularity. We performed MEGENA on the transcriptomic data corresponding to each sex (**Tables S5**)  Table S5. Female ferrets: MEGENA network module composition, related to Figure 4
Genes (177): ABI3, ADD2, AHSP, AKT2, AKT3, ALAS2, ANK1, ANP32E, AP1M2, AQP1, ARL4A, ASB1, ASIC4, BCL2L1, BECN1, BIRC2, BLVRB, BPGM, BTN1A1, BTRC, CA2, CARHSP1, CCNDBP1, CDIP1, CDK2AP1, CDKL1, CDKN2D, CDKN3, CDR2, CFAP68, CHKA, CHMP4B, CLIC2, CMAS, CMC2, CPOX, CTSE, DCAF12, DCAF6, DCUN1D1, DMTN, DNAJA4, DNAJB2, DNAJB6, DYRK3, ELMO3, EPB41, ERMAP, FAXDC2, FBXO31, FECH, FKBP8, GABARAPL2, GATA1, GCAT, GCH1, GID8, GLRX5, GLYATL2, GNA12, GPX1, GUK1, HAGH, HBB, HBQ1, HBZ, HEBP1, HECTD2, HIPK1, HNRNPM, HNRNPUL1, HSPB6, IFRD2, ISCA1, JAZF1, KAT2B, KEL, KIFAP3, KLF1, KRCC1, LGALS1, LRRC28, MARCHF2, MARCHF3, MED28, MFF, MGST2, MIMS2, MKRN1, MPP2, MRPL54, NANP, NCOA4, NDUFS3, NECTIN1, NEU2, NGEF, NME4, NMNAT3, NOSTRIN, NPAS1, NQO1, NUDT6, OTUD5, PAQR9, PCBP2, PFKM, PGF, PHOSPHO1, PIGU, PINK1, PITHD1, PKLR, PON3, PPM1A, PPP1CB, PRDX2, PTDSS1, PTPRN, R3HDM4, RBM38, RBX1, RCBTB1, REC114, RIOK3, RMND5A, RNF10, RNF11, RNF19B, RUNDC3A, SCGB1A1, SEPTIN4, SERTAD2, SESN3, SLC25A21, SLC25A39, SLC38A5, SLC44A2, SLC4A1, SLC6A9, SMYD1, SNCA, SORBS1, SOX6, SPECC1, SPHK1, SPINK4, SPTA1, SPTB, SSX2IP, STOML2, SULT1C4, TENT5C, TFDP2, TMCC2, TMOD1, TMT1A, TPT1, TRIM10, TRIM58, TSG101, TSPAN33, TSPO2, TSPYL1, TUBA4A, TUBB4A, TXNL1, UBA52, UBE2O, UBE2R2, UST, VDAC3, VPS45, WBP2, WFDC1, YBX1, ZG16

Column: mmc6.xlsx-TableS5-Unnamed_24
Caption: with increased granularity. We performed MEGENA on the transcriptomic data corresponding to each sex (**Tables S5**)  Table S5. Female ferrets: MEGENA network module composition, related to Figure 4
Genes (117): ABCB6, ACSL1, AGO2, ALAD, AMFR, AP2A2, AP2M1, ASCC2, ATG4D, BICD1, BSDC1, C11orf71, CALCOCO1, CDC34, CDH13, CDKN2C, CENPA, CENPQ, CEP83, CLUH, CNBP, CNPPD1, CRAT, CSDE1, CTNNBL1, CUL4A, CYP4B1, DMAC2L, DPP4, DUSP14, E2F2, ECH1, EIF2AK1, EIF3B, EIPR1, ELAVL1, ENDOD1, EPB42, EXD2, FAM117A, FAM149B1, FAM180B, FIS1, FN3KRP, FRRS1, GCLM, GHITM, GLDC, GLMP, GLUL, GPR146, GPT, H2AC25, HAX1, HBS1L, HDHD3, HMBS, HYAL3, IKZF1, LDHD, MACO1, MEMO1, MFHAS1, MGLL, MICAL2, MIEF2, MINPP1, MPND, NAA30, NAP1L4, NARF, NDUFB9, NDUFS8, NFIX, NSD2, NT5C3A, NUCKS1, NUP214, ODC1, PABPC3, PDAP1, PLCL2, PON2, PSMF1, PTPA, PYY, RAB3IL1, RAD23A, RANBP10, RASSF1, RNF123, RNF14, SHISA5, SLC2A8, SLC43A1, SMTNL1, STK11, STRADB, TBCEL, TRAIP, TROAP, TUBB4B, UBAC1, UBAP2, UBE2E3, UBXN6, UCP2, UFD1, UROD, USF2, USP20, USP7, YOD1, ZBTB44, ZFAND6, ZMAT2, ZNRD2

Column: mmc6.xlsx-TableS5-Unnamed_25
Caption: with increased granularity. We performed MEGENA on the transcriptomic data corresponding to each sex (**Tables S5**)  Table S5. Female ferrets: MEGENA network module composition, related to Figure 4
Genes (666): AASDH, AASDHPPT, ABCA4, ABCB10, ABHD17C, ABHD4, ABI2, ABLIM2, ABTB1, ACADSB, ACER2, ACKR5, ACTC1, ACTG1, ACTN1, ACTN2, ADAMTS12, ADAMTS2, ADCY6, ADI1, ADRA1D, AGAP1, AHI1, AKAP12, AKAP6, AKIRIN2, ALDH1A3, ALG11, AMDHD1, AMIGO2, ANGPT1, ANGPTL4, ANKMY2, ANKRD29, ANKRD33B, ANKRD37, APBA1, APEX2, APPL1, ARHGAP10, ARHGAP18, ARHGAP28, ARHGEF12, ARHGEF25, ARHGEF28, ARPC1B, ARRB1, ARSL, ART4, ASB17, ASB6, ASTE1, ATF5, ATG4A, ATG9B, ATP1B3, ATP2A3, ATP2C1, ATP6V1G1, ATP7B, ATPAF2, AVIL, B2M, BABAM2, BCAM, BCAT2, BCL2L10, BCR, BEND7, BLTP3B, BMAL1, BORCS8, BPNT2, BRPF3, BSG, BTBD19, BTK, C12orf75, C16orf89, C1orf21, CACNA1D, CACNB4, CACNG6, CALCRL, CALD1, CALY, CAMKK1, CAPN5, CAPN6, CASK, CASP3, CAVIN2, CBLC, CBX1, CCDC158, CCL14, CCN2, CCNYL1, CCSAP, CD109, CD151, CD226, CD36, CD46, CD55, CD63, CD68, CD9, CDC42BPA, CDC42SE2, CDH5, CDS1, CDS2, CDYL2, CENPK, CEP152, CETN2, CFAP251, CFL1, CFL2, CGNL1, CHCHD10, CHDH, CIMAP1D, CITED1, CIZ1, CKAP5, CLEC1B, CLEC9A, CLIC4, CLPTM1, CLSTN1, CLU, CMIP, CNKSR3, CNST, COLGALT1, COLGALT2, CORIN, CORO1C, COX5B, CPB2, CRACD, CRIM1, CSRP1, CST3, CTIF, CTSC, CUX1, CWC25, CYTH3, DAGLB, DAPP1, DBI, DCAF5, DCSTAMP, DDR2, DEGS1, DENND1B, DENND2B, DENND2C, DGKQ, DIMT1, DNAAF5, DNAAF8, DNAAF9, DNAH11, DNM1, DOCK5, DOK2, DPYS, DRD2, DRG1, DRP2, DST, DTNA, DUSP10, DYNC1I1, EBPL, ECE1, ECHDC3, ECM1, EEF1A2, EFCAB3, EFHC2, EFNA5, EGF, EGLN3, EHBP1, EHD3, EHF, EIF4ENIF1, EML2, EMP1, ENPP6, EPDR1, EPM2A, EPOR, ERBB3, ERBB4, ERCC8, ESAM, ETNK2, ETV5, EVI5L, EYA2, F2, F2RL3, F5, F9, FADS1, FAM13C, FAT1, FBLN1, FBLN2, FBN1, FBXO40, FBXO5, FBXO6, FBXW11, FBXW8, FEZ2, FGF1, FHL1, FHOD1, FHOD3, FLNA, FLT1, FMN1, FMO4, FNBP1L, FOXO3, FOXO4, FRMD7, FSCN2, GABBR2, GALNT1, GAS2L1, GAS2L3, GCHFR, GDE1, GFI1B, GIPC3, GJA5, GJA9, GM2A, GNAS, GNAZ, GNPDA1, GOLM1, GP1BA, GP6, GP9, GPM6B, GPRC5B, GPRIN2, GPX3, GRAP2, GRB2, GRID2IP, GSK3B, GSKIP, GTPBP1, GUCY1A1, GUCY1B1, HABP4, HACD4, HDC, HEPHL1, HIPK2, HK1, HLF, HMG20B, HMGCS1, HOGA1, HPSE, HS3ST1, HSD17B14, HSD17B7, HYDIN, IFT20, IGF1, IL17RB, ILDR2, ILK, INF2, INPP5A, INVS, IQCK, IRAG1, ISCU, ITGA2B, ITGA6, ITGB1, ITGB1BP1, ITGB5, JAM3, KCNAB1, KCNAB3, KCNJ5, KCNK6, KCNMB1, KCTD2, KDR, KDSR, KIF17, KIF18A, KIF26B, KIF2A, KIF3C, KLHL5, KLRB1, KREMEN1, KRT78, LAMA4, LAMC1, LGALSL, LGR4, LIMK1, LIMS1, LIPT2, LPAR1, LRRC41, LRRC8B, LRRC8D, LRRFIP2, LSM10, LYL1, MAD2L2, MAFK, MAML2, MAML3, MAP1A, MAP3K19, MAPK6, MAPRE2, MAPRE3, MAST4, MASTL, MATN2, MBNL1, MCEMP1, MCFD2, MCTP1, MEIS1, METTL8, MFSD2B, MICAL1, MICU3, MLLT3, MMP12, MMP19, MMRN1, MOB1A, MOB3C, MORN1, MOSPD1, MPDZ, MPIG6B, MPL, MPRIP, MRPS28, MSL3, MTA3, MTFR1, MTHFD2L, MTMR10, MTPN, MTSS1, MYL10, MYL9, MYLK, MYO1D, MYRIP, NADK2, NAGPA, NAT9, NCK2, NCKAP1, NCMAP, NCOA7, NDFIP1, NECAB3, NFYA, NHERF4, NIBAN2, NID2, NIM1K, NINL, NKD1, NOS3, NPAS4, NQO2, NRN1, NSUN2, NT5C3B, NUAK1, NUB1, NXPE3, ORMDL3, OXR1, P2RX1, P2RY12, PARVB, PBX1, PCDH15, PCDH9, PCLO, PCYT1B, PDE3B, PDE5A, PDGFD, PDHX, PDLIM7, PDSS2, PDXDC1, PEBP1, PECAM1, PEDS1, PEX3, PHF23, PHLDB2, PHYHIPL, PIEZO2, PIK3CB, PITPNM2, PKP2, PLA2G5, PLCB4, PLEKHA3, PLEKHM3, PLIN2, PLXNB3, PODXL2, POLR1E, PPBP, PPCDC, PPM1E, PPP1R14A, PPP6R3, PRIMPOL, PRKAA1, PRKAR1B, PRKCA, PRKD1, PRKG1, PROS1, PROSER2, PRPH2, PRPSAP1, PRRX2, PTGIR, PTGR1, PTGS1, PTP4A2, PTPRJ, PYGB, PYGM, QNG1, QSOX1, RAB11B, RAB27B, RAB38, RAB3GAP2, RAB40C, RABGAP1, RAD54B, RAF1, RALGPS1, RAMP1, RARRES2, RASA3, RASGRP2, RASSF9, RBFOX2, RBMX2, RBPMS2, RDH16, REEP2, REM1, REM2, REPS2, RGR, RGS18, RGS6, RHAG, RHOC, RILPL2, RNF7, ROBO1, RORB, RPP30, RPRD1A, RPTOR, RTN2, RTN3, RTRAF, RUFY2, RXFP1, RYBP, S100A6, SCD, SCP2, SCRN1, SDC2, SDCCAG8, SDF4, SEC14L5, SEMA5A, SERINC1, SERPINE2, SERPINF2, SERPINH1, SFXN5, SH3BGR, SH3BGRL2, SH3D19, SH3KBP1, SIAE, SIPA1L2, SIRAL2, SLA, SLAIN2, SLC14A1, SLC17A3, SLC22A16, SLC24A3, SLC25A16, SLC25A33, SLC30A9, SLC35B4, SLC35D1, SLC38A11, SLC39A13, SLC40A1, SLC44A1, SLC4A8, SLC66A2, SLC67A1, SLC6A4, SLCO2A1, SLFN14, SLIT3, SLITRK6, SLMAP, SMAD2, SMAGP, SMC1B, SMIM3, SMOX, SMTN, SNCAIP, SNX32, SORBS2, SORT1, SPNS3, SPRED3, SRXN1, SSBP2, SSH1, ST3GAL3, ST6GALNAC6, ST7, STAMBP, STOM, STON2, STPG1, STRN4, STX18, STX2, STXBP4, STXBP5, STYK1, SUCNR1, SUSD1, SYN1, SYNJ2, SYT16, SYTL4, TAC3, TACC1, TAL1, TANGO2, TAOK3, TAX1BP3, TBC1D22A, TCF12, TCN2, TEK, TENM2, TFPI, TGFB1, TGFB1I1, THBS1, TIGD2, TIMELESS, TIMM8A, TIMP3, TLN1, TM4SF1, TM6SF1, TMEM45A, TMEM59, TMEM9B, TMTC4, TNFAIP1, TNNT2, TOM1L2, TP53BP1, TPCN1, TPM4, TRAF3, TRAPPC5, TREML1, TRIM23, TRIP10, TRPC6, TRPM1, TSC22D1, TSEN15, TSPAN15, TSPAN32, TSPAN5, TSPAN9, TTC7A, TTN, TUBA8, TUBB1, UBE2G2, UBE2V1, UBQLNL, UBXN2A, UNC45A, UPK1A, UROS, USP38, USP43, VCL, VNN1, VPREB3, VPS41, VPS50, VSIG1, VSIG10, VSIG2, VSTM2A, VWF, WBP1, WDR13, WDR17, WEE1, WIPI2, WNK4, XK, XPA, YBX3, ZCWPW2, ZDHHC19, ZDHHC4, ZER1, ZFAND2A, ZFAND3, ZFR2, ZNF326, ZNF512, ZYX

Column: mmc6.xlsx-TableS5-Unnamed_26
Caption: with increased granularity. We performed MEGENA on the transcriptomic data corresponding to each sex (**Tables S5**)  Table S5. Female ferrets: MEGENA network module composition, related to Figure 4
Genes (154): AAGAB, ACTA2, ADARB1, ADCK1, ADGRV1, AFDN, AGBL5, AMD1, ANKRD46, APBB2, ARL6IP5, ARMCX1, AZIN2, BZW2, CALM2, CARD6, CATSPERG, CAV1, CAV2, CCDC121, CCDC38, CCNG2, CD96, CDK14, CDKAL1, CHL1, CISD2, CLYBL, CNIH3, COXFA4, CSTB, DKK3, DSP, DSTN, DUSP12, DYNLRB1, EDN1, EMC3, EVA1A, EXOC3, FAM177A1, FANCD2, FANCL, FARS2, FAT2, FBXO17, FBXO27, FGFR1OP2, FIGNL1, FRK, GABARAPL1, GABRQ, GALR1, GARNL3, GGACT, GMPR, GNB5, GNG11, H2AZ1, H2BC18, HHLA2, HMGN3, HOMER2, HSBP1, HTR2A, IFRD1, IFTAP, IRAK1BP1, KLHL14, KLRG1, LAMTOR3, MCC, MCMDC2, MED12L, MFSD6, MGST3, MMEL1, MRPS12, MYL6B, MYLK4, NAP1L1, NCBP2L, NPEPPS, NTM, NUDT7, PAIP2, PAIP2B, PDCD10, PDE6H, PDLIM1, PEX12, PHF14, PIK3C2G, PIK3R4, PIP4P2, PIPOX, PKIA, PLCXD2, PLEK2, PLVAP, POC1B, PPFIA1, PRDM7, PRTFDC1, PRXL2A, PTPRR, PXDNL, RAB11A, RFC1, RGS10, RHOBTB1, RSU1, SCARA3, SCG5, SDHAF4, SEC61G, SERPINI1, SETD3, SH3RF3, SLC20A2, SLC25A26, SLC41A3, SLCO6A1, SLITRK1, SNX25, SRGAP1, STAC, SVIP, TBP, TCEAL1, TJP2, TLL2, TMC1, TMEM139, TMEM163, TMEM196, TMEM242, TMEM40, TMEM42, TNFAIP8, TPK1, TPM3, TSPAN7, TTC27, TTC7B, TUBB2B, TUBGCP5, TUSC3, VEPH1, WDR49, YWHAH, ZNF454, ZNF789, ZSCAN18

Column: mmc6.xlsx-TableS5-Unnamed_27
Caption: with increased granularity. We performed MEGENA on the transcriptomic data corresponding to each sex (**Tables S5**)  Table S5. Female ferrets: MEGENA network module composition, related to Figure 4
Genes (683): AARS1, ABHD10, ABHD17B, ABLIM1, ACACA, ACD, ACLY, ACTL7A, ACTMAP, ADAM9, ADAMTS1, ADCY7, ADPRM, AEBP2, AFF3, AGER, AKAP9, AMIGO3, ANAPC1, ANGPTL1, ANKAR, ANKRD28, ANKRD39, APBB3, APOOL, APTX, AQR, ARFGAP2, ARFRP1, ARHGAP35, ARHGEF6, ARID5B, ARL2BP, ARPC5L, ASH1L, ATAD2, ATM, ATOSA, ATP11A, ATRX, ATXN2L, B3GAT2, B3GLCT, B3GNT5, B4GALT7, B4GAT1, BACH2, BANK1, BAZ1B, BBOF1, BCORL1, BMF, BORCS5, BRCA2, BRMS1, BTAF1, BTLA, C16orf46, C17orf75, C18orf54, C2CD3, C5, CA5B, CA9, CABLES1, CAD, CAMK2A, CAPN7, CBR3, CBY1, CCDC136, CCDC14, CCDC163, CCDC181, CCDC25, CCDC43, CCDC6, CCDC88C, CCR6, CD200, CD38, CDADC1, CDC37, CDC50A, CDCA7L, CDK13, CDKL4, CDKL5, CEBPG, CEMIP2, CEP192, CEP41, CEP43, CEP68, CEP76, CEP97, CHAMP1, CHD7, CHD9, CHIC2, CHST10, CLCN4, CLEC17A, CLN6, CMTM8, CNOT2, CNOT9, CNTRL, COBL, COG3, COIL, COL11A2, COL5A3, COPA, CPSF3, CPT1A, CRCP, CRLS1, CRY2, CTCF, CTDSPL2, CTPS2, CTSH, CUL9, CYFIP2, CYP2R1, DAAM1, DCBLD1, DCLRE1C, DDB1, DDI2, DDX52, DENND4C, DEPDC5, DEUP1, DGKD, DHX30, DHX9, DICER1, DIP2C, DIS3, DKC1, DLG1, DLG3, DNAAF1, DNAH6, DNAJB13, DNAJC27, DNASE1, DOCK2, DOP1A, DPH6, DRC8, DZIP3, EDA, EDC4, EDRF1, EEF2K, EGR1, EIF2AK3, EIF4E3, ELK3, ELMOD3, ELP1, ENPP1, ENTPD7, EPHX2, EPM2AIP1, ERCC3, ERCC6L2, ERO1B, ETS1, EXOSC1, EXOSC2, EYA3, FAM114A1, FAM161A, FAM168A, FAM81A, FANCG, FBLN5, FBXO15, FBXO22, FBXO32, FBXO47, FCER2, FEM1B, FER, FER1L5, FGD6, FGF17, FHDC1, FHIP1B, FICD, FIP1L1, FKBPL, FLNB, FMNL3, FOXO1, FTO, FTSJ1, FXR2, GALNT2, GART, GATAD2B, GCN1, GCNT3, GFPT1, GGA2, GJA10, GLCCI1, GLT8D1, GLYCTK, GNE, GOLGA7, GOLGB1, GPALPP1, GPANK1, GPC3, GPD1L, GPM6A, GPR157, GPR161, GPR183, GPR19, GPR55, GRB7, GSTM3, GTF2I, GTF3C4, GTPBP4, GUCY2C, HAAO, HAPLN1, HAUS5, HDAC9, HERC1, HES1, HIC2, HIRA, HLA-DOA, HLA-DOB, HLA-DRA, HLCS, HMG20A, HYKK, ICA1, ICA1L, ICE1, ID3, IFITM5, IFNLR1, IFT122, IFT140, IKBIP, IKZF3, ILF3, INO80, IPO11, IQCB1, ITGA3, ITPR2, JADE3, JAM2, JMY, KANSL1, KAT6B, KAT7, KCNC3, KCNN2, KCTD3, KIAA1549, KIAA1958, KIF20B, KIF21B, KLHL20, KLHL8, KLKB1, KPNA1, KXD1, LAMTOR1, LANCL1, LANCL2, LAPTM4B, LARS1, LEMD2, LETM1, LONRF2, LRCH3, LRGUK, LRIG2, LRRC34, LRRC4, LUC7L, LYSMD4, MAN2A2, MAP3K1, MAP3K14, MAP3K5, MAP4K3, MAP4K5, MAP7D3, MAPKAPK3, MARVELD2, MB, MBD4, MBTD1, MCCC1, MCF2L2, MCM3AP, MCM8, MED1, MEF2C, METAP1D, MGAT5, MGRN1, MIGA1, MIOS, MIS18BP1, MLH1, MNS1, MOB1B, MORN3, MPPED2, MREG, MRFAP1, MRTFB, MSH2, MTERF1, MTERF2, MTOR, MTX3, MYBPC2, MYEF2, MYH14, MYO10, N4BP2L1, NAA16, NAPEPLD, NATD1, NBAS, NBEA, NBEAL1, NCBP3, NCKIPSD, NDC1, NDC80, NDST1, NDUFAF7, NDUFS1, NECTIN2, NEK9, NEMP1, NF2, NFATC2, NFE2L3, NLE1, NOL10, NOP2, NOP56, NOX1, NPAT, NR1D1, NSD1, NSD3, NUDT18, NUMA1, NUP133, NUP155, NUP210, NUP88, OCLN, ODAD1, OSER1, OSGIN1, OTUD3, OTUD7B, OXSR1, PACS1, PARD6B, PARL, PARP16, PAWR, PCOLCE2, PCSK5, PCYOX1L, PDE4C, PDHA1, PDK1, PDK4, PDSS1, PEG3, PFAS, PFN2, PGAP4, PGBD1, PGM3, PHC1, PHF19, PHLPP2, PI4KA, PIGX, PIK3C2B, PIKFYVE, PLEKHA5, PLEKHG1, PMS2, POC1A, PODXL, POGZ, POLH, POLR2C, POLR2E, POLR3A, POLR3B, PPCS, PPIL4, PPM1K, PPP1R12C, PPP1R26, PPP2R3B, PPP3CB, PRDM10, PRICKLE1, PRKDC, PRMT7, PROX1, PRPF40A, PRPF8, PSAT1, PTCH1, PTPRE, PURG, PWP1, QRICH1, R3HDM1, RAB11FIP5, RAD51B, RAD54L2, RALGAPA1, RALGPS2, RASA1, RASGRP1, RASGRP3, RBM15, RBM18, RBM48, RBM6, RCN3, RDH11, RECK, RECQL5, REEP4, RFX3, RFX7, RIMS3, RINT1, RIPOR1, RND3, RNF122, RNF26, RNF32, RNF4, RNLS, RPA2, RPP38, RRAGB, RRAS2, RSAD1, RTCB, RTTN, RUBCNL, RUNX1, S100PBP, SAAL1, SAMM50, SCAF4, SCAF8, SCNN1A, SDK2, SEC22A, SEC22C, SECISBP2, SELENOW, SEMA4F, SEPTIN11, SEPTIN8, SERHL2, SERPIND1, SETX, SFT2D2, SGSM1, SH3BP5, SH3BP5L, SIGIRR, SIK2, SKIC3, SLAMF1, SLC10A1, SLC15A2, SLC16A1, SLC16A10, SLC19A2, SLC24A5, SLC25A20, SLC25A30, SLC38A1, SLC38A8, SLC4A7, SLC66A3, SLC7A1, SLC9A7, SLC9A9, SMARCA2, SMARCAD1, SMARCC1, SMG6, SMYD5, SNAPC3, SNN, SNX29, SNX30, SNX9, SOX13, SP4, SPAG8, SPATA24, SPATA31H1, SPECC1L, SPICE1, SPON1, SPTAN1, SPTBN2, SRPK1, SSPN, ST3GAL1, ST6GAL1, STIL, STIM1, STK4, STRBP, SUGCT, SUZ12, SV2C, SYMPK, SYN2, TAC1, TAFA3, TANC2, TASOR, TBC1D13, TBC1D4, TBC1D9, TBCB, TBCD, TBL1XR1, TC2N, TCERG1, TCF20, TCFL5, TDRKH, TECPR1, TERF2, TEX9, TFRC, TGM1, THNSL1, THRB, TIMM44, TKTL1, TLK1, TMED10, TMEM131, TMEM143, TMEM184B, TMEM201, TMEM216, TMEM245, TMEM43, TMEM94, TMF1, TMLHE, TNFRSF11A, TNFSF4, TNFSF8, TNKS2, TNPO2, TNPO3, TNRC6C, TNXB, TOP2B, TP53BP2, TPP2, TRAF5, TRAK1, TRAPPC1, TRAPPC9, TRIM32, TRIM59, TRIM68, TRMT6, TRNAU1AP, TRPM7, TRRAP, TRUB2, TSC1, TSHZ3, TSPYL4, TST, TTBK2, TTC12, TTF2, TUBGCP3, TXNL4A, UBFD1, ULK4, UNC13C, URB1, USP13, USP54, USP9X, UTP25, UXS1, VCPKMT, VOPP1, VPS13D, VPS52, WARS2, WDPCP, WDR76, WDR82, WFS1, WNK3, WRN, WSCD2, XKRX, XPNPEP1, XRRA1, YARS2, YLPM1, ZBTB25, ZBTB5, ZCCHC4, ZCCHC7, ZDHHC21, ZFP14, ZFYVE9, ZMYM1, ZMYM4, ZMYND8, ZNF10, ZNF106, ZNF157, ZNF18, ZNF180, ZNF184, ZNF2, ZNF202, ZNF26, ZNF345, ZNF346, ZNF354C, ZNF395, ZNF436, ZNF438, ZNF446, ZNF483, ZNF502, ZNF572, ZNF574, ZNF606, ZNF629, ZNF630, ZNF639, ZNF652, ZNF75A, ZNF770, ZNF793, ZNF831, ZSCAN30, ZXDC, ZYG11B, ZZEF1

Column: mmc6.xlsx-TableS5-Unnamed_28
Caption: with increased granularity. We performed MEGENA on the transcriptomic data corresponding to each sex (**Tables S5**)  Table S5. Female ferrets: MEGENA network module composition, related to Figure 4
Genes (625): ABAT, ABCD4, ABT1, ACBD3, ACBD5, ACOT8, ACP2, ACRV1, ACTR5, ADAM10, ADCY5, ADGRB2, ADGRL2, ADORA2B, AKR7A2, ALDH9A1, ALLC, ALPK2, ALPL, ALS2, AMACR, AMOTL1, AMT, ANAPC7, ANK2, ANKRD6, ANKZF1, ANO9, AP1G2, AP4B1, APAF1, APOLD1, APPBP2, AQP11, AR, ARFIP2, ARHGAP20, ARHGAP24, ARHGEF10, ARHGEF15, ARHGEF26, ARHGEF3, ARHGEF4, ARHGEF5, ARL4C, ARMC12, ARMC7, ATAD2B, ATG2B, ATMIN, ATP1B1, ATP5MC1, AUTS2, AXIN2, B4GALNT3, B4GALNT4, B4GALT4, BAG5, BAIAP2L2, BAIAP3, BCAR3, BCL11B, BCO2, BCOR, BICDL1, BMP2, BMP4, BMPR1A, BNIP2, BPIFC, BRD8, BRI3BP, BTBD3, C16orf95, C19orf47, C1GALT1, C3orf49, C9orf43, CADPS2, CAMK1D, CAMK4, CASP2, CC2D2A, CCDC149, CCDC8, CCL21, CCND2, CCR7, CCS, CD1C, CD1E, CD2, CD247, CD27, CD28, CD3D, CD3E, CD3G, CD4, CD40LG, CD5, CD6, CD84, CD8A, CD8B, CD99, CDAN1, CEL, CENATAC, CENPO, CENPT, CENPV, CEP72, CEP85, CERK, CFAP119, CHD1L, CHD3, CHRNA9, CHST14, CHST2, CHTOP, CIAO1, CIAO3, CIDEB, CLIC6, CLIP2, CLIP3, CLIP4, CLTC, CMA1, CNOT4, CNTNAP4, CREB5, CRIP2, CRY1, CRYBG2, CSGALNACT1, CSMD1, CTC1, CTNS, CTSA, CTSF, CTSW, CUL1, CYP26B1, CYP4V2, CYTH1, DAPL1, DCLRE1B, DDR1, DDX42, DDX50, DENND1C, DENND2D, DGKA, DGKE, DGKZ, DHCR24, DHRS1, DIS3L, DIXDC1, DLAT, DNAH2, DNAJC1, DNAJC9, DOCK6, DPF3, DPH3, DTX1, DTX3, DYNC2I1, EDC3, EDEM3, EFEMP2, EFNB1, EFR3B, EGFL8, ELAPOR1, ELOF1, ELOVL4, EML3, ENO2, ENTPD5, ENTPD6, EPS8L3, ERBB2, ERICH1, ERMARD, ESM1, ESR2, ESRP2, ESYT2, EXOC5, EZH1, F2R, FAM161B, FAM91A1, FANCC, FARP2, FASTK, FASTKD2, FASTKD3, FBXL4, FBXO11, FBXO25, FBXW4, FDPS, FEN1, FITM2, FLT3LG, FOLH1, FRAS1, FSCN1, FST, GALE, GALNT6, GAN, GATA3, GBGT1, GCNT4, GDPD5, GGCX, GIT2, GLE1, GMEB1, GNAL, GNB1L, GOLGA5, GOLM2, GPC1, GPN1, GPR15, GPR171, GPR174, GPR34, GPRASP2, GPRIN3, GPSM2, GRAMD2B, GTF3C2, HARBI1, HASPIN, HDAC10, HERC4, HEY2, HHATL, HINFP, HINT3, HOOK1, HR, HRH2, HS3ST3B1, HYAL2, IDUA, IFT172, IFT38, IFT56, IL2RG, IL6R, IL6ST, IL7R, ING4, INKA2, INPP4B, INTS11, INTS6L, IQCC, ITGA2, ITK, ITM2A, JAKMIP2, JMJD7, JPH1, KAT8, KBTBD6, KCNA3, KCNQ4, KCTD10, KHK, KIAA1328, KIAA1671, KIF5A, KIF7, KIFC3, KLHL12, KNSTRN, KRABD4, KRIT1, KRT80, L3MBTL1, LAMA3, LAX1, LCK, LDB1, LDLR, LEF1, LENG8, LGMN, LIAS, LIN9, LMAN1L, LMBRD2, LPAR5, LPCAT4, LPIN3, LRBA, LRRC23, LRRC58, LSS, LURAP1, MAD2L1BP, MAF, MAN1C1, MAPKBP1, MCM5, MCOLN3, MDM4, MEPCE, MIPEP, MMGT1, MMP14, MMP7, MNAT1, MON2, MRPS9, MSC, MSS51, MTHFD1L, MTHFSD, MTMR12, MTO1, MTRFR, MTTP, MUS81, MYCBPAP, NAA40, NAB2, NABP1, NAV2, NCALD, NCAPH2, NCKAP1L, NCOR2, NDRG2, NFKBID, NME9, NPAS2, NPHP1, NRP1, NT5E, NUDT13, NUDT2, NUGGC, NUP107, NXT1, NYNRIN, ODF2, OGT, OPHN1, OTUB2, P4HA2, PAFAH1B3, PAPLN, PAQR3, PARD3, PASK, PATJ, PBX4, PCED1B, PCGF3, PCID2, PCMTD2, PDCD4, PDCD7, PDE4D, PDP2, PEPD, PEX1, PHAF1, PHF20, PHF3, PHKB, PHKG1, PIANP, PIGA, PIGO, PIK3R1, PIK3R3, PITPNC1, PLA2G12A, PLAGL1, PLB1, PLCE1, PLCG1, PLCL1, PLEKHA1, PLEKHA8, PLXND1, PMEL, PMEPA1, PMFBP1, PNMA8A, POLA1, POLE, POLR3H, POMGNT1, POMK, POU6F1, PPARA, PPFIA4, PPP1R13B, PRDM11, PRDX4, PRKCH, PRKCQ, PROM1, PRPF40B, PRSS22, PRXL2B, PSMC3IP, PTOV1, PTPN7, PTPRF, PTPRU, PUDP, PVRIG, PYGO2, QTRT2, RAB3A, RAD51, RALGAPA2, RANBP17, RAVER2, RBL1, RBM4B, RBPJ, RCAN3, RETN, RGCC, RGS12, RGS16, RHOA, RHOH, RILPL1, RNF214, RNF25, RORC, RPA1, RPGR, RPP14, RPP21, RRAD, RS1, RTP1, RYK, SATB1, SCARF1, SCLY, SCMH1, SCN8A, SCYL3, SDC3, SEC31B, SEMA4G, SEMA6C, SETD5, SFMBT2, SFXN2, SFXN3, SHF, SHROOM1, SKAP1, SLA2, SLAMF6, SLC20A1, SLC22A17, SLC25A5, SLC27A4, SLC27A5, SLC29A4, SLC35F2, SLC39A14, SLC39A9, SLC5A6, SLC6A13, SMAD1, SMAD7, SMARCB1, SMARCD1, SMARCD3, SNAPC5, SNRPA1, SOCS2, SPACA9, SPATA31G1, SPATA6L, SPG7, SPMAP2L, SPMIP3, SPN, SPSB1, SPTBN4, SRGAP3, SRPRB, SS18L1, STAMBPL1, STAT4, STK39, STRA6, SUGP2, SUMF2, SUPT20H, SUPV3L1, SUSD2, SUV39H1, SYNE2, SYNGR1, SYNPO, TANC1, TARBP2, TAS1R3, TBC1D10B, TBC1D17, TBX18, TCEA3, TCF19, TCF7, TCTN1, TDRD9, TESPA1, TEX2, TGFBR2, THEMIS, THOC3, TIAM1, TICRR, TIMM50, TLE1, TMEM123, TMEM150A, TMEM17, TMEM171, TMEM235, TMEM41A, TMEM59L, TMEM64, TNF, TNFRSF18, TNFRSF25, TNFRSF4, TNIK, TNK1, TOB2, TOMM34, TOX, TP53INP1, TPPP, TRAF4, TRAPPC8, TRAT1, TRERF1, TRIB2, TRIM39, TRIM65, TRIM7, TRIT1, TRMT2B, TSEN54, TSPAN4, TSPYL2, TTC19, TTK, TWSG1, TXK, UBASH3A, UBL7, UCK1, UIMC1, ULK3, UPF3A, URM1, USP28, USP40, USP45, VAMP1, VEGFA, VEGFC, VIM, VIPAS39, VPS39, WAPL, WBP11, WDR54, WDR59, WDR7, WDR72, WRAP53, XPR1, XYLT2, ZAN, ZAP70, ZBTB32, ZC3H12D, ZKSCAN8, ZMYM3, ZNF114, ZNF12, ZNF154, ZNF248, ZNF350, ZNF425, ZNF507, ZNF550, ZNF599, ZNF608, ZNF667, ZNF677, ZNF683, ZNF691, ZNF7, ZNF713, ZNF8, ZNF800, ZSCAN21

Column: mmc6.xlsx-TableS5-Unnamed_29
Caption: with increased granularity. We performed MEGENA on the transcriptomic data corresponding to each sex (**Tables S5**)  Table S5. Female ferrets: MEGENA network module composition, related to Figure 4
Genes (142): ABL2, ACOT6, AGL, AGO3, ALMS1, ANKIB1, ANKRD17, ANKRD44, AOC2, AP2S1, ARID4B, ARIH2, ARK2N, ARMH1, BAD, BBX, BDP1, BIRC6, BLTP2, BPTF, BRWD1, C11orf42, C11orf65, C6orf89, CBLB, CCDC171, CCDC28B, CELF1, CEP350, CHCHD2, CHD2, CHD4, CHD6, CHD8, CHM, CYB5B, DCAF1, DELE1, DNAJC16, DOCK11, DYNC2H1, ECI2, EML4, EPAS1, ERCC4, ESCO1, FBXO21, FBXO24, FLVCR1, FOXP1, FSD1L, GIGYF2, HECTD1, HECTD4, HEG1, HELB, HERC2, HIVEP2, HMBOX1, HTT, HUWE1, ITGB4, ITSN2, KDM1B, KDM6A, KMT2A, KMT2C, KMT2D, LNPEP, LYST, MACF1, MAN2A1, MANF, MAP3K12, MGA, MTCH2, MTR, MYCBP2, NDUFB11, NFRKB, NR4A3, PAN3, PDE7A, PDPR, PEAK1, PPP1R12B, PRKD3, PRR14L, PRRC2C, PSMC2, RBM12B, RBMS1, REL, RSF1, SACS, SECISBP2L, SETBP1, SETDB2, SLC12A6, SLF2, SMAD3, SMARCC2, SMC1A, SMG1, SNAPIN, SNX12, SP140, SRRM2, STRN, SZT2, TAF5L, TASOR2, TDRD6, THADA, THAP9, TNRC6A, TPR, TRAPPC3, TRIP11, TTF1, UBAP2L, UHMK1, USP31, USP34, USP49, UTRN, VPS13B, VPS28, WFDC3, YIPF3, YJEFN3, ZBTB37, ZBTB38, ZBTB43, ZC3H13, ZC3H6, ZFP36L1, ZKSCAN1, ZMAT3, ZNF234, ZNF268, ZNF740

Column: mmc6.xlsx-TableS5-Unnamed_31
Caption: with increased granularity. We performed MEGENA on the transcriptomic data corresponding to each sex (**Tables S5**)  Table S5. Female ferrets: MEGENA network module composition, related to Figure 4
Genes (153): ABCA2, ABCA5, ACACB, ADARB2, AP1B1, APLP1, ARID1B, ARL14EP, ARL3, ARSI, ASMTL, ATP2B3, B3GNT7, BCL11A, BEND5, BLK, CAGE1, CALU, CARD11, CCDC142, CCDC9B, CCT6B, CD19, CD22, CD40, CD74, CD79B, CHST3, CIITA, CLEC12B, CNBD2, CNR2, CNTNAP1, CNTNAP5, COQ8B, CSAD, CTNNB1, CXCR5, CYB561A3, CYB5D2, DCTD, DDX27, DENND10, DHX32, DIDO1, DOCK9, DSTYK, EPS15L1, ERCC2, FAM110A, FCMR, FCRL1, FCRL5, FLT4, FOXN3, GLS2, GPATCH4, GPN2, HEYL, HIP1R, HVCN1, IL21R, ITCH, ITPR3, JUP, KCNH3, KCTD14, KPTN, LARGE2, LBH, LOXL3, LSR, LYPD6B, MAN2C1, MAP7, MAPK8IP2, MATCAP1, MBLAC2, MEGF11, MKNK2, MMP11, MRNIP, MROH5, NAPSA, NEDD4L, NEIL1, NIPSNAP3B, NUBP1, NXPH3, OGFOD2, OSBPL10, PACC1, PARS2, PAX5, PEA15, PER2, PER3, PHETA2, PNPLA3, POLM, POU2AF1, PRCC, PRKCE, PRKD2, PROSER3, PRR29, QSOX2, RADIL, RAI1, RANGRF, RPH3A, RPUSD2, RRP8, RUBCN, RUSF1, SCIMP, SCN4A, SEMA6A, SHD, SHMT2, SLC27A1, SLC2A5, SLX4, SPMAP2, SWAP70, SYVN1, TCAP, TCP11L1, TEAD2, TERT, TFAP4, TJAP1, TMEM8B, TOP3B, TRIM62, TSPYL5, TXNDC12, UBE2Q2, UQCC2, VAV2, VMA12, VWA7, WDFY4, WWC3, XXYLT1, ZDHHC14, ZNF133, ZNF263, ZNF592, ZNF623, ZNF688, ZNF783, ZNF84

Column: mmc6.xlsx-TableS5-Unnamed_32
Caption: with increased granularity. We performed MEGENA on the transcriptomic data corresponding to each sex (**Tables S5**)  Table S5. Female ferrets: MEGENA network module composition, related to Figure 4
Genes (198): ABCD3, ABCE1, ABHD12, ABI1, ABRAXAS2, ACTL6A, ACTN4, ACVR2B, AK9, ALG8, AMN1, ANAPC10, ARAF, ARHGAP12, ARL13B, ARMCX5, ASCC1, BRIX1, BZW1, C1GALT1C1, CAPS2, CCDC138, CCDC59, CCNH, CD2AP, CDC5L, CENPC, CHAC2, CHCHD7, CHGA, CLNS1A, COQ9, COX18, CRLF3, CSNK1G3, CWF19L1, DCAF13, DCDC1, DDX47, DGCR2, DLG5, DNAH5, DNAJC2, DNASE1L2, DPH7, DUT, ECD, EFNA4, EIF4G1, EIF5B, ELK1, ESF1, ETAA1, EXOC6, EXOC7, FAM107B, FBXO3, FBXO30, FOXJ3, FYTTD1, G2E3, GLMN, GNPNAT1, GORASP1, GPATCH3, GPR180, GRHL1, GRSF1, GTPBP10, GUF1, HDLBP, HIKESHI, HMGCL, HSF2, HSPA13, ICE2, IGHMBP2, IMMP1L, IPO7, ISOC1, KCTD9, KHNYN, KLHDC1, KPNB1, L2HGDH, LARP4, LARP4B, LRRC1, MDFIC, MIEF1, MIMS1, MON1B, MRPS33, MTMR6, NEMF, NEXN, NIFK, NKAPD1, NKIRAS1, NMD3, NRROS, NSUN3, NUDT5, NUP35, ORMDL1, OSBP, OTUD6B, P2RY10, PCMTD1, PEF1, PGGT1B, PGRMC2, PHOSPHO2, PIP4K2B, PITPNB, PMS1, POLE2, PPARD, PPAT, PPP1CC, PPP1R10, PPP2R3C, PPWD1, PRKACB, PRMT3, PSKH1, PSMD1, PSMG1, PUM3, PUS7L, QRSL1, RAD1, RAD18, RASSF8, REXO2, RIOK2, RLIG1, RMDN2, RNF125, RNF17, RNF2, RNGTT, RPAP3, RPF2, SAMD14, SAMTOR, SEPTIN7, SERPINE3, SH2D7, SMC3, SMC5, SPATC1, SRD5A1, SRP72, SRPRA, SSB, STX10, SUGP1, SYDE1, TAF9, TCEA1, TEX30, TFAM, THG1L, THOC1, TIMCC, TM9SF4, TMEM126B, TMPO, TPRKB, TRA2B, TRMT11, TRMT5, TSACC, TSN, TSPAN6, TTC32, TTYH2, UBA1, UBE2E1, UBE2E2, UBE2N, UBE3C, UPF2, URI1, UTP15, VPS18, WDR36, XPOT, ZC3H8, ZCCHC9, ZDHHC7, ZFAND1, ZMYM5, ZNF214, ZNF280D, ZNF432, ZNF790
